Source: Rummagene, which extracts columns of genes from supplementary tables. Genes are given as human symbols even where the study used another organism, and not in the table's order.

Genes (9): ADCY1, ADCY2, ADCY3, ADCY4, ADCY5, ADCY6, ADCY7, ADCY8, ADCY9
Column: polymers-13-04034.nxml--
Caption: at pH 1.2, and 2–8 h at pH 7.4 using different release kinetics models (**Table 4**)  Kinetic modeling of the release of AC from sustained-release matrix pellet formulations at pH 1.2 and pH 7.4r0–2 h (pH 1.2)AC2AC3AC4AC5AC6AC7AC8AC92–8 h (pH 7.4)

Genes (8): ADCY2, ADCY3, ADCY4, ADCY5, ADCY6, ADCY7, ADCY8, ADCY9
Column: polymers-13-04034.nxml--Release_Time

Paper: PMC8624669
